Paper: PMC10174330
Gene lists read by software from the paper's tables and supplementary files (Rummagene). Names were converted to human gene symbols, whatever the organism studied; row order is not kept.

Column: Table_2.xlsx-Hoja1-Gene; fonc-13-1146008.nxml--Gene
Caption: Click here for additional data file
Genes (6): FANCA, ATM, TP53, BRCA1, BRCA2, ARID1A

Column: Table_1.docx-0-Genes
Caption: with the custom panel IAD94476_197_Designed; this panel includes 440 primers in two pools. ( **Supplementary Table 1**)  Click here for additional data file
Genes (9): RAD50, FANCA, PALB2, RAD51, FANCD2, ATM, FANCB, FANCC, ARID1A
